Paper: PMC6037260
Gene lists read by software from the paper's tables and supplementary files (Rummagene). Names were converted to human gene symbols, whatever the organism studied; row order is not kept.

Column: medicina-54-00028.nxml--Classification_of_Hearing_Loss
Caption: to the tested genes and the characteristics of the tested patients are shown in **Table 1**  Characteristics of genes tested in this study (other than GJB2 or GJB6 genes) and patient characteristicsDFNB91DFNB6DFNA9DFNB36DFNA20/26DFNA2ADFNA2B
Genes (5): ESPN, SERPINB6, KCNQ4, COCH, GJB3
